Paper: PMC8610695
Gene lists read by software from the paper's tables and supplementary files (Rummagene). Names were converted to human gene symbols, whatever the organism studied; row order is not kept.

Column: BMRI2021-1442093.nxml--Gene
Caption: to calculate the mean value with SD. The primer sequences used are listed in **Table 1**  PCR primer informationmiR-199aRU6TSPAN3STC2KMT2ATMED5COL4A5DDIT4MTORTAB2PNRC1CSRP2CDK17QKIZHX1ETNK1MAP3K4CNEP1R1CD44ARL15MECP2NACC1GOLIM4
Genes (21): MECP2 ZHX1 TSPAN3 PNRC1 ETNK1 CNEP1R1 ARL15 COL4A5 STC2 MTOR CSRP2 DDIT4 MAP3K4 GOLIM4 KMT2A TMED5 TAB2 CDK17 QKI CD44 NACC1
